Paper: PMC9061735
Gene lists read by software from the paper's tables and supplementary files (Rummagene). Names were converted to human gene symbols, whatever the organism studied; row order is not kept.

Column: 41419_2022_4872_MOESM6_ESM.docx-0-Table_S4_The_functional_annotation_of_high-expressed_CSF_exosomal_miRNAs_4
Caption: miRNAs, although they were up or downregulated in tumor-burdened CSF sEV (Fig. S6d, Table **S4**)  Table S4
Genes (27): ABCA3 ADGRL4 BRD9 CASP2 CCN4 CDK4 CREB1 DNMT3A E2F5 FOXO1 FZD7 HMGB3 HMGN5 IGFBP2 MAPK3 NLK NOVA1 NPTX1 PTEN RAB22A RAB31 S1PR1 SOX9 SUZ12 XRCC4 YBX1 ZEB1

Column: 41419_2022_4872_MOESM6_ESM.docx-1-TableS4_The_functional_annotation_of_high-expressed_CSF_exosomal_miRNAs_continued_4
Caption: miRNAs, although they were up or downregulated in tumor-burdened CSF sEV (Fig. S6d, Table **S4**)  Table S4
Genes (35): ACOD1 ADAM9 ADCY1 AKT1 ATF2 ATG12 BRD9 CNR1 E2F1 EGFR FAM133A FGFR2 FOXO1 GATA3 HES1 IKBKE ITGB8 KCNN3 MDM2 MMP16 MMP2 MXI1 MYBL2 NOVA1 PCDH9 PLP2 POSTN SALL4 SH3GL2 SMAD4 STAT3 TIMP2 TRIM44 URGCP VSIG4
